Gene lists read by software from the paper's tables and supplementary files (Rummagene). Names were converted to human gene symbols, whatever the organism studied; row order is not kept.

Genes (14): BRAF, GNAQ, IDH1, KRAS, MTOR, NF1, NRAS, PDGFRB, PIK3CA, PIK3R1, PTEN, RASA1, TEK, TSC1
Column: mmc1.xlsx-Sheet1-Gene

Paper: PMC11613713
